Paper: PMC7442652 (part 7 of 14)
Gene lists read by software from the paper's tables and supplementary files (Rummagene). Names were converted to human gene symbols, whatever the organism studied; row order is not kept.

Column: 41467_2020_17876_MOESM8_ESM.xlsx-Data_5-Unnamed_12
Caption: Supplementary Data 5
Genes (1542): PDE4D, FRMD6, TSPAN11, MICU1, EPHA5, DAG1, STAT1, NAV2, CAMLG, NPAS3, SRI, ZDHHC21, GOLIM4, NTM, GPM6A, RPS8, CCND1, PRMT9, MNAT1, ST6GAL1, NTRK3, PPP3CA, LRTM1, GSAP, FRMD4A, FMN2, H2AZ1, RPL8, GALNT10, SCN3A, EBF4, NRCAM, RNFT2, RNF175, KLF12, ZNF521, SPATA6L, GINS3, LRP6, SLC15A4, VCAN, B2M, LMO3, ZFP36L1, ABAT, SGCZ, MIDN, ANKRD44, IDI1, BCAS1, SGCB, LY6E, USP24, TRA2B, KMT2C, PIGC, DYNC2H1, POR, FOXN3, FIBIN, FSTL4, TMED9, SOX5, STK32A, CCND2, METTL21A, MRPL3, CSMD1, RIMS1, CD59, GNG3, MARCHF1, RAD51C, ANKRD46, PDZRN4, ME3, CERS6, ARHGEF11, AMPH, MARK1, GNAL, PRKD1, CHN1, MRPS11, CPNE4, SEMA5B, MAF, JAK1, C3orf70, GSG1L, MYT1, ADARB2, TTC21B, EMILIN3, RASD1, CD82, EYA2, PDE7B, RORA, INTS12, TSC22D1, ZC3H8, CUL5, NOS1, NELL1, RPRM, SAMD4A, SPARCL1, BEND7, KIAA0319L, FGF12, EPN2, NME9, MYH10, AKAP12, TRIM62, SF3B6, NTN4, ARL4A, ATP2B4, SPRED1, KIF19, ATG16L2, NMD3, SPATA9, SNRPB2, FRRS1L, MAML2, ANKFN1, SCUBE2, RMI1, NBEAL1, ARPP21, RAVER2, TMEM45A, SCFD2, WWOX, GFRA1, B3GAT2, ZNF827, DCLK2, PKIA, USP43, G6PC3, CEP85L, UBE2E3, NDFIP1, NCOA2, COL4A3, SUSD1, CABP1, TEK, FNBP1L, DYNC2I1, HS6ST3, GRIK4, DDIT4, TNRC6C, PTPRG, MRPS18A, PTPRJ, RALGPS2, BCAN, AHDC1, GAL3ST4, ADGRB1, DTX3, PTPRN2, JAK2, MPZL1, CRISPLD2, ANGPT2, CNTNAP5, DENND2B, IFI6, LTBP1, CAPZA2, SPC25, ATP1A2, CDC14A, OLFM1, CACNA1D, ATRNL1, CD63, B4GALT6, SEMA3E, SSTR1, ALCAM, RAPGEF4, IQSEC1, ECHDC2, ORMDL1, CA3, PGAP1, QPRT, RNF157, RPL13, C2orf80, GABRB1, MYCBP2, SGK1, GPR176, COL6A1, HELZ, IGSF10, RCN2, SLC25A4, CHST11, GNAS, FGF14, AGFG1, ATP1A1, ICA1, RPS20, NEDD4, BANF1, TMEM147, FERMT1, RPL14, TANC2, IER2, CRACD, CDC26, SCG5, TGFA, NBEA, LONRF1, DENND1B, CACNB4, TIMP4, ENHO, DZIP1, PSAP, RIN3, TMEM184C, MKLN1, NRXN2, NUP210, TMEM222, SCYL2, RPS7, NIM1K, BRINP3, LSM6, STK33, SLC22A3, APCDD1, KHDRBS3, GPCPD1, FZD6, GLO1, DGKG, CA13, ZNF804A, MDGA2, UQCRC1, KIAA1549, RTKN, AZIN1, DPY19L2, SOS1, WASF3, FZD3, RUNX1T1, FAM78B, EMC3, RCN1, ELMOD1, ETV5, RPS23, BEST3, TMEM9, CPNE8, ATP2A2, GTF3C6, EIF4A1, NKAIN3, PPM1K, RABAC1, HMGN1, BMP7, SOX4, ZCCHC24, KIAA1217, ACSL3, RSPRY1, AKT3, SCN2A, CAMSAP2, CRLF3, PTCH1, SRGAP3, RBMS1, FAM168A, VEGFA, GLYATL2, ACVR2A, WFDC1, XPR1, SMYD3, ARHGEF12, ZNF407, TIMM13, PXYLP1, ZDHHC14, MAMDC2, KCTD16, SRSF6, TMEM163, PID1, SNAP91, PHLDA1, TRHDE, ZFR2, AGAP1, KIF3A, MRPL16, ANKRD55, HIVEP1, HOOK2, IGF2BP2, SLC4A10, FBXO16, ALDH1L2, HECTD1, FADS2, ARMC8, PDE6D, ERI3, RBFOX2, BCL2L14, WSCD1, ABCC8, PDLIM5, SNX13, BASP1, REV3L, CACNA1C, RPLP0, GLCCI1, B3GALT2, REEP1, EXOC6, CD200, DLGAP1, TMEM178B, NRSN1, HMG20A, NMT1, SORCS3, NLGN1, ROBO1, FBXL17, TEAD1, NRG2, CHCHD3, CACNG8, G0S2, ARHGAP32, LMO4, VGLL4, ZNF423, RND2, KDM2A, RPL29, NT5E, COTL1, NOVA1, LYPD1, SLITRK1, RFX7, WIF1, CSMD2, TEX30, ANKS1A, MED13, BEND6, ZNF148, LYRM4, MEIS2, DENND2A, ITGA8, PLCB1, COMMD6, PIK3CA, CACHD1, SENP7, OSBPL6, DNAJB1, PACSIN2, SLC25A3, ZFPM2, APOD, FAM110B, NAV3, NDUFS4, PLPPR1, RARRES2, KCNT2, GPRIN3, APEX1, NETO1, ARHGEF38, HDDC2, NDUFB9, ATP2C2, RRN3, XRCC6, DHRS7, ST7, FAM135A, FGFR1, TTC19, PPFIA2, DPF1, XPA, OXA1L, UBE2N, NFIA, LNX1, KCNMA1, NACA, PLEKHA5, DHRS7B, CHD9, GOLGA8A, OLIG2, RPS27A, ADGRL1, TTC3, WDR11, LRRC7, ATCAY, ANXA6, PLOD2, POMT1, CHIC2, PPP2R1A, HSPH1, VASH1, C1QL1, ZMIZ1, SCFD1, BACH1, ZNF462, SLC18B1, ERC2, COL27A1, TOX2, QSER1, CSGALNACT1, FYN, SDCBP2, ADGRA1, PLPP3, N4BP2L1, CDK4, PLEKHA6, PRKAG2, SNX22, LRFN2, CDK8, CREB3L1, KANSL1L, KCTD4, TNIK, LRPAP1, EFCAB7, ZMAT3, DROSHA, SAT2, SDK1, RNF24, GPR162, STAG1, SHISA6, TRPC4, MAP3K13, LRRC4C, SUB1, MAP2, COL9A3, COL9A1, FOS, SPIDR, GPATCH2L, ASIC4, DGKI, SSPN, TAOK3, TAF1C, GCNT2, MACROD2, HSPA5, COL5A1, LRRN3, ISOC2, EPC1, STX6, ENSA, SEMA3D, ST6GAL2, CREB1, DUSP26, SYCP2, LUC7L3, NFIB, TMEM106C, ADGRG1, ASIC2, NCAM2, APC, OS9, DOK6, GRIN2B, PBX1, LDHB, ZNF438, VSX1, TSPAN3, CRTAC1, GRAMD1B, MYO16, BTG3, GNG2, PPP1R14C, NOTCH2, KBTBD7, PRPF40B, SLC8A3, ATP6V0E2, STXBP5L, RPL10A, FAM184B, EBF1, MYT1L, PRICKLE2, RIT2, CAMTA1, TRAF4, MYDGF, DLL1, PARD3, SPCS2, GPR37L1, SERPINE1, PCDH15, TBC1D14, S100A10, YWHAE, GABRB3, CHDH, CNTN5, PTPRZ1, PRICKLE1, GALR1, GPR158, RAI1, ARF1, RFX3, RWDD2A, HLA-A, MIPOL1, IDH1, CELF2, NBAS, RIMS2, STK32B, WWP2, ARHGAP10, SH3D19, TRMT10C, SCMH1, PRKG2, ITM2C, PIK3R1, RPRD2, TMCO1, RGS17, PDPN, SHISA9, ADGRL3, PTEN, RPL3, RPL5, PGM1, NUBP1, CDH6, HECW1, ARL5A, SGCD, RHBDL3, PLSCR4, ENTREP2, ATP1B2, H3-3B, MRPL33, KIF3C, RPS27L, PITPNC1, NT5C3A, CCT8, GAPDH, NUP42, TAPBP, ARHGEF3, DLD, SGCE, FAM171B, SPDYE3, PRKCA, BMPR2, LPP, FLRT3, MAK, CCNH, MATN2, CPE, B4GAT1, RIC3, SORBS2, UQCRQ, SLC22A17, POU2F1, LRFN5, PAG1, CTSO, PALLD, AMZ1, AKAP13, ST8SIA1, HSPA1A, EPB41L4A, COL4A4, HIVEP2, TNKS, SCN1A, CNTN4, PLD5, PRKCE, LHFPL4, SLC35F3, SMAD1, TANC1, TNK2, SFRP4, POLR2J, GET3, SLC38A1, POLR2C, CSNK1A1, RGS22, CHD6, MBIP, GNA12, GRIK2, ETV1, ATRAID, DPP6, SMOC1, CLIP3, DMPK, CHL1, CNTN6, ADD3, ZNF814, C1QL2, CNOT4, MACROH2A2, TXNRD1, TMEM41A, P3H2, CHST9, ANXA5, FBXO11, IRS2, NRXN1, MALT1, MT3, DUSP6, PPA2, PTPRM, SOX13, UNC79, KHDRBS2, EP400, SNAP23, NME4, SPRY4, MYO10, MED13L, UST, GPC6, PARP14, IMMP2L, FAM13A, KAZN, RAB1A, RC3H1, RAP1GAP, ILDR2, PDGFRA, ANTXR1, DPYSL3, ANO6, AJAP1, HNRNPK, SNRNP200, CHPT1, RHOBTB3, CTNNA2, TNFRSF21, KLHL7, PARP8, PLPP4, ANKRD28, EIF2AK2, ARHGAP20, IFI44, SLITRK5, ZNF90, TRAK1, KCNB1, HSPA8, CNTN1, HPD, CYRIA, TMT1A, MCPH1, SP3, PDLIM3, PLPPR2, LYN, JARID2, TRIB2, CAMK4, CDK14, GRM7, SIMC1, SULT1A1, PRCP, PELI1, LHFPL3, CCDC146, DCC, ANTXR2, ADCY8, KCNQ2, CEND1, BCL9, NCAM1, ARK2C, CSRNP3, NAV1, PCDH17, USP3, DGKH, GDAP1, RABGAP1L, NOL4, CHAC2, OBSL1, CD81, ATXN10, FUS, SPSB4, TCTN1, PTPRO, EMP2, SEMA5A, BAALC, TIMP3, APBB2, GPR146, ESR2, RGMB, GYPC, EHD3, ADGRB3, SPHKAP, ZDHHC22, PDE8B, GSK3B, ELAVL4, RPN2, GOLGA8B, ATP2B1, ZCCHC14, ANO3, RAMP1, SLC8A1, GNPTAB, CPNE3, SEL1L3, CDH18, SMC5, RAB2A, TUBB2B, PPP1R12A, TMEM179, MT1M, GAD1, KCNQ3, DBI, NKD1, SLC44A5, DLGAP4, LRP1B, MGST2, MYOM1, LY6H, NDUFS5, DNER, KCND2, PHF14, ASAP1, HLA-B, MLLT3, NTNG1, CACNA1A, RALYL, NCOR2, ATP6V0E1, NMNAT3, SLC25A12, ANO4, EPSTI1, RNF180, SLC2A13, PRKAA2, SEC61B, SPATA6, SNX25, ZNF292, EPHB1, RAB3C, UGDH, LDLRAD3, AGBL4, RPL7, PLPPR5, CBR4, ZNF516, GNG12, RGS2, VDAC1, GSTA4, ALK, SCAMP1, GRIN2D, ZNF114, NKAIN4, REDIC1, PRSS48, LAPTM4A, ZBTB20, MPPED2, ISG15, CDH4, ANGEL1, EIF1B, DISC1, SAMHD1, THSD7A, MMD2, TRIM9, CABLES1, FHOD3, SCN9A, BCAS2, ACP2, LRRTM4, UNK, MYEF2, EMC10, PDGFC, RAB31, WDR17, HS3ST1, SSB, PIP5K1B, WLS, ADAMTS6, NINJ1, NTRK2, NOP56, HNRNPA1, FRY, TMEM263, CSTF3, SMARCA2, ANKS1B, MN1, SND1, PRRX1, JUN, VPS35, ASCL1, BACH2, ADAM12, SLC5A9, ETV6, CACNG7, TCF7L2, HSP90AB1, CLASP1, CRB1, ZDBF2, GPD2, DENND5B, MAGI3, COPB2, RAN, PPARGC1A, KCNIP3, TMEM132D, DPP10, ANGPTL1, FMNL3, LUZP2, ARHGAP31, DECR1, TRIO, IGSF21, CADPS2, ADAM23, LAMA4, UXS1, FNDC3B, MALRD1, FILIP1L, CADM2, FARP1, HERC6, SEZ6L, SOS2, CHD7, PDIA6, FADS3, PNKD, TBL1XR1, TRAPPC3, ME1, CNIH1, KCND3, CMYA5, CRMP1, DOCK1, MT2A, SYNE1, EGFR, LAMP5, ZNF429, CALCRL, ABHD2, DSEL, HNRNPA0, PHYHIPL, SHISA4, HSPA1B, SPATS2, GSTM3, RPS19, PYGO1, UPF3A, TSHZ1, JAM2, SLC24A3, CNTN3, COL20A1, RPS11, KLHL1, VAV2, RGS12, PCSK5, IP6K2, PLCB4, GRAMD1C, ARHGAP44, EXOC4, NDUFA12, LRRK2, SSR2, RRAGA, FAM3C, RGS7BP, CREBBP, SLC1A1, SYT16, VWC2, EIF3M, ZFP82, SYT17, ARNT2, MCTP1, SCN7A, IQCH, PAX3, MAPT, NLRP1, PLLP, KCTD1, MAGEF1, ERCC3, B3GNT7, DDAH1, THY1, SCRG1, SDCBP, CPNE5, SNTG1, FARS2, PELI2, PXDN, ATP1B3, PLPP5, TPI1, NAALAD2, RGS7, LRP2BP, BRK1, GRIA4, NRG3, CAMK2D, ASTN2, ERH, PAM, GRID2, NLGN2, CACNA2D3, NAE1, MTSS1, ADCY2, CCDC186, AFAP1, TMEM108, OLIG1, SMAD3, NDUFA5, NXPH1, TOX, SLC41A2, POU6F2, COX7C, RAB6A, SFPQ, GRM5, NSF, ARID1B, GPR155, MCF2L2, C1orf21, ZNF207, PANK2, PNISR, SETD5, MST1R, SCD5, ATP8A2, CPEB4, IFITM10, GCFC2, SOX6, CYFIP2, GUCY1A2, SAPCD2, DAAM1, ALDH9A1, MGST1, ASAH1, ALDH1A3, EMID1, MAST1, KCNAB1, CCT3, ETS1, SEPTIN2, CSPG5, GHR, GPALPP1, USP25, CADPS, PROM1, SLC12A8, PSAT1, ADAM22, NCKAP1, BDH1, ZSWIM6, ACHE, MEGF11, ZMYM4, GPNMB, CACNG4, SUMF1, IFIT1, AKAP7, CELF5, LSAMP, ACAT2, CSNK2A1, ARL17B, KAT2B, KLHDC10, HDAC9, KCNIP4, PDZRN3, ABI1, ADCY9, FLRT2, LRRFIP1, SCG3, MMP3, RBMS3, LRP4, ERGIC1, PREX2, PPP1R15A, CLPTM1, ESRRG, DTX2, PLEKHH2, KIF2A, DPY19L3, ENAH, ICA1L, BLM, PDIA3, KIF13A, NMNAT2, EYA1, LRRN1, MGLL, ITPR2, BCR, HIF1A, TCAF1, UNC50, SNX7, CTNND2, COX20, DENR, LHFPL2, ARHGAP15, SCN8A, PLAT, SUSD4, IL17RB, BRINP2, HECTD2, LUZP1, JMJD1C, IL1RAP, KANSL1, RHOT1, DCAKD, PHACTR3, GLT1D1, CA1, PURG, MPC2, ZNRF3, TXNRD3, NDUFB1, MMP16, ANKRD30BL, EHBP1, GRIA2, CREM, ASPH, TNR, FIGN, VIPR2, GBF1, LDLRAD4, S100A16, PDZD2, CCT2, HIP1R, SRSF7, LARP1B, ASTN1, GPSM2, SULF2, MMP17, PCDH7, LRRN2, CST3, HEY1, CHST8, ANGPTL2, TACC2, TTC7B, PRTG, PPIB, COQ9, TIAM1, HLA-C, SLC6A1, PPT1, CIT, THYN1, ITM2B, HIP1, NCOA1, TCF4, RPL13A, MED12L, EPB41L5, CRISPLD1, NDUFS3, MT1E, THBS4, SYT11, NEU4, TRERF1, FCHSD2, CAP2, ME2, SLMAP, PLCL2, TMEM132B, ZNF124, RPL34, CNN3, MFF, CDH13, ARHGAP42, OMG, PARVA, SENP2, NT5DC3, MTCL2, SERINC5, TNS2, HNRNPU, CDH10, TSHZ3, NGF, ATAT1, CLDN10, PLPPR4, COPZ1, TMEM132C, PRELP, SBF2, THRB, TUBB, XYLT1, HAT1, RPL12, MOV10, TTC39C, UPP2, TMEM196, DCBLD2, PFKM, ARHGEF28, KANK1, SHC3, PTPRT, MTERF4, HP1BP3, RPL32, PIGN, ATP13A4, RBM39, OPCML, PDXDC1, SRSF3, COMMD1, RBP1, TMC2, CREB3L2, PCMTD2, ANO5, MAP3K1, ZFYVE9, ARHGEF4, DHX57, GALNT13, GLB1, SETBP1, GGT7, UGGT2, ADAMTS17, METAP2, RNF150, ACTG1, CSNK1E, CCDC6, CCDC50, ZSWIM5, TOM1L1, SIPA1L3, KSR2, NCALD, BCL11B, ESD, MKNK1, RAPGEF1, PMS1, HIBADH, HIF3A, PCOLCE2, MLLT11, PON2, NR3C1, CD151, PYGL, UQCRC2, TTC28, RAB27B, RPS6KA2, CADM3, CACNG2, CAMK1D, CUL3, RUBCN, ZEB1, BCHE, BMPER, CC2D2A, CXXC4, SERPINE2, ITGA9, MBD5, YIF1A, COBL, SOX10, SLC7A6OS, DDAH2, ZNF704, MCF2L, DNPH1, COL9A2, LRBA, MDH2, ASIC1, RGS6, BCAS4, DGCR2, ENO1, PTPN4, CACNB2, NEBL, SOX8, TRAF3IP2, MAPK8, NR3C2, FCGRT, COL11A1, AASDHPPT, BCAT1, SLC8B1, ATP6V1G1, SPOCK2, GPR17, ARL3, HAP1, CDH2, PEAK1, STX8, ELFN2, SET, ERBB4, PTPRE, ZNF793, MAPK10, NALF1, GTF2F2, BCL6, CFAP96, FBXL2, PPP3CC, HMGCS1, NELL2, ARF4, SPRED2, GNG4, CSPG4, TMOD1, CHST12, TMEM106B, YAF2, RAB26, SARAF, KCNK2, MAST4, PACS1, MANF, RHOC, PLEKHA2, PKM, LIMD1, PRSS23, MROH9, PHF21A, ID2, LIMA1, MPG, SUSD5, RPL7L1, APMAP, PKNOX2, NF1, NHSL1, MEF2C, RAB3IP, MB21D2, RIGI, ADRA1A, HTRA1, CC2D1A, CDK13, ERO1B, CACNA1G, TNS3, GSTP1, PTN, XKR4, BRINP1, CLSTN1, CSMD3, ACTR3B, TVP23A, DDOST, TTC8, CAPN7, DGKB, XKR6, MSRB3, MAP3K5, RAB14, KCNIP1, ZNF385D, TUSC3, RPL23A, ADCY1, HNMT, TMEM38B, LRP1, SERP1, ATP2B2, UNC80, PRKAR2B, GRIK1, RIN2, EEF1A1, NTN1, SMAP1, IGFBP5, UNC5D, DENND4C, RAF1, RNF182, DRG1, STEAP2, PTGFRN, IMMP1L, SLC35D4, KAT6B, RXRA, PPP1R9A, CWC27, KIF26B, TMBIM6, MLF2, TPM1, CA10, LAMC1, DAB1, RUSC2, FOCAD, PLCE1, HFM1, TIAM2, SLC35F1, TMEM176B, RAPH1, ADH5, ERCC6L2, GLRB, FER, RPN1, RPL35, SOX15, EEF2K, PTPN14, RPLP2, SORCS1, SLC1A2, ZNF365, ZHX2, MRPS6, AFAP1L2, PPP1CC, DSCAM, CCSER1, GAP43, SLC4A7, PGM3, GRIK3, RPL31, EGR1, SDC3, PHACTR4, NREP, PPM1E, ST3GAL6, CDC42BPA, STK17A, MIB1, CLU, GMFB, CTTNBP2, CDC7, FABP7, NUP160, PAWR, CADM1, CA8, SON, C5orf15, TMEM100, VAT1L, CNRIP1, ZNF821, KLHL5, EPAS1, TPCN2, METTL24, P2RY14, STIM1, KCNJ16, EXT1, SYT14, TMEM9B, YIPF3, HSPB1, ABI2, IGSF9B

Column: 41467_2020_17876_MOESM8_ESM.xlsx-Data_5-Unnamed_13
Caption: Supplementary Data 5
Genes (1545): ARPP21, KGD4, GPM6A, PRPF19, MAML3, ARL15, MAST4, NREP, MRPS26, COX5A, RBFOX1, DNER, PPIP5K2, MAST1, SRSF7, CACNA2D3, ATP6V0B, STMN3, CCT7, PPP2R5B, MDH2, MAP2K1, MACROD2, GRIN2B, SGTB, MRPS16, RAP1GAP, ATRNL1, BRK1, CLVS2, TRAPPC3, CUX2, DYNLRB1, TMEM230, PHACTR2, PAM, VPS53, FOXP2, MKKS, HSP90AA1, WNK2, FNBP1L, DCTN2, ZNF385B, HS3ST4, SIDT1, SUMO1, NEBL, CFL1, HS6ST3, ANGPTL1, DOK6, SLC8A2, SSU72, SIMC1, SLC17A6, ERC1, KIAA1549L, PLEKHB2, EFNA5, NSG1, RBMS1, TMEM130, SCN1A, FSTL4, GPR155, PTPRR, PHF14, SRRM4, VWA5A, CRMP1, RHEB, PRKAG1, ME1, KCNB2, REV3L, PGAP1, SLC2A13, KCNJ6, PPME1, CAMK4, C8orf34, CD163L1, TMSB10, NRP1, FILIP1L, CELF5, NRG4, RAB3A, FGF9, SORBS2, HSPA8, GULP1, SLC25A3, CDS1, LYNX1, GPX4, TIMP3, EPB41L5, GPR158, CANX, CACNG3, NEDD4L, ATP13A2, CYFIP2, ESYT2, HECW1, NRG1, CTIF, PKIA, JAK1, CLSTN3, ZDBF2, DRC8, ICA1, SLC25A11, CAPRIN2, EFR3A, DGKE, DPP6, TSPYL4, CEP15, PACS1, CD59, OLFM1, DHDDS, SNRPN, SRRM3, SMIM8, TOP6BL, PTCH2, UQCRH, TIMM17A, GRINA, DAAM1, UBE2V2, ANKRD55, FAT3, KLF12, ICA1L, CDH4, MYCBP2, GRM1, ADCY1, MRPS7, PLA2R1, C2CD5, ARLN, DNAJC12, PLCXD3, EPHA6, SLC27A6, TPGS2, CCDC30, ATG7, FLRT2, TMEM132A, SEZ6L, PPA2, ASB8, ELOVL4, NDUFA5, KCNC2, LONRF2, KDM5B, MOAP1, MAP2K4, CKMT1A, DZIP3, GLRB, PRKCB, FBXL20, POLR2K, INPP4A, NELL2, RUBCN, FAM110B, LRCH1, NUDT3, SPTAN1, HSPA4L, HINT1, RALGPS2, NAP1L5, HECTD4, TOM1L1, PDE5A, KIAA1217, ISCU, NDUFV1, DGKH, EBF3, EPDR1, CLIP1, BLOC1S2, RAB2A, MPHOSPH9, ARHGAP26, GRIN2A, FSD1L, SNCB, THY1, ZNF821, MAN1A1, TMEM163, GABRG3, MAPRE3, STX1B, PCDH17, PODXL2, MRFAP1, PSMD8, RGS17, NPAS1, KCND2, ANKRD36C, ALDOA, ADGRB3, AHI1, KIFAP3, CEND1, LY6H, FAM162A, RYR2, ABCC5, GLRA3, ENO2, SLC22A17, COG6, MAGI1, ADCY9, GABARAPL2, PFKM, YAF2, EIF3M, CRIM1, NALF1, ACTR10, SYT5, PDXDC1, GAD1, ORMDL1, FRY, TUSC3, CEP112, EPB41L3, PDZRN3, ST6GALNAC5, NXPH1, VSTM2A, ADGRV1, HSPA12A, ABCA10, UNC80, BMPR2, SH3GL2, ELMOD1, GALNT18, TTC17, FABP5, LY6E, CAMK2D, INPP5F, TAX1BP1, TTC28, APLP2, CMAS, NCDN, TMEM181, IQSEC3, NAP1L1, THRB, USP14, NPTN, CDH12, CNGB1, TXNL1, ENY2, TUBA1B, PSMB5, RTF1, EHBP1, RPL15, DNAJA1, FARP1, AP3M2, VPS35, TMED8, NT5C3B, CKAP2, LSAMP, KLHL1, MED10, BOLA3, OLA1, JAKMIP1, MYO16, FSD1, RGS6, ZFR2, KCNAB2, RHBDD2, MIPOL1, SHANK2, C6orf136, GDPD1, PLGLB1, GRID2, TAC1, NRG3, NNAT, YLPM1, SLC41A2, SGSM1, CAPZA2, EVL, POU6F2, NDFIP1, EML6, HIVEP3, GPC1, KLC1, MARCHF4, PIN1, BEND6, EPB41, LNX1, OCIAD2, FXYD7, ORC4, RORA, CACNA1D, CDON, NDUFS1, ATL1, SNRPD2, COX7C, ANKS1B, CDC42, AKAP12, ROBO2, PRKAR1B, SSB, VDAC3, RAB3B, TRPC1, OXR1, PPHLN1, PCP4L1, SNU13, EPHB1, ARHGEF12, TPST1, MZT2A, CC2D2A, TBCK, UQCRB, CACNA1G, GRM7, SPATA6L, TTC5, CDK14, CAMTA1, XKR4, ADAM22, AEBP2, PACRG, KLHDC10, APMAP, TENM2, MLF2, ITGB1BP1, CHL1, ABLIM1, TUBB, PRICKLE2, RABAC1, EPHA4, POMP, CCDC3, ERH, THOC7, PCCA, SCN3B, LYRM1, NDST3, TMEM108, KIAA0513, NOL4, GRIA1, LIN7B, COX7A2, ST8SIA1, MAP6, DNAJB9, SCG3, GNB5, SPAG1, DMTN, ZBTB18, SLF1, AKAP9, CC2D1A, CNST, GLS2, FARSB, SNRPA1, LRRFIP1, PPP1R7, MTUS2, RNPS1, LSM1, MGAT4C, ZFPM2, NPM2, MRPS9, AP3S1, CACYBP, PIK3CA, ANO5, ANKRD29, ASTN1, SORCS1, PIP5K1B, SIAE, KCNH7, G3BP2, VOPP1, ANK3, SUPT3H, GPR176, OGDHL, MRPS6, PDZD7, TTC39C, SCGN, AFF3, ERICH3, MLLT3, ST8SIA5, RAC3, SPTBN4, PRKCE, ZNF611, EIF2B3, PID1, ATAD1, PCNP, CHGA, RNF11, SNAP91, CIT, NLRP1, LHFPL3, MEST, AGBL4, NBEA, ARL4C, ZC2HC1A, SYNGR3, FBXO44, MYRIP, HCRTR2, TPT1, GRIP1, AP2B1, ADAM23, LGI1, ATP6V1H, MAEA, VAV3, SLC44A5, ASCC3, CACNA1E, CDH13, HTR4, SERP2, NMD3, CHCHD3, ENC1, PCP4, PNMA2, DCC, PRKAA2, TENM3, CACNA1B, UTRN, MPPED2, MYL12B, XKR6, SIPA1L1, FAM135B, FGF14, LRRC7, SCN7A, ARL6IP5, SCOC, DYNLL1, VDAC2, ATP6V1C1, PKIB, NDUFS5, SEMA6D, SPRYD3, CSRNP3, PRDX3, PPM1E, ANKS3, OLFM3, C2orf80, PREPL, GALNT11, HCFC1R1, UBE2N, SCN3A, NRXN3, CNTNAP5, KCNQ3, SLC8A1, KAZN, SLIT2, ARPC5L, ITSN1, PGAP4, ARHGAP24, IDH3A, GABBR2, CHRM3, FRRS1L, ANXA6, SCN2B, MRPS35, BICD1, PGAM1, PEG10, CTNND2, PPARGC1A, P2RY14, DGKI, CTNNA2, CDIP1, EIF4A2, PDK2, TPI1, TSHZ2, MRPL4, STRBP, ITM2C, NTRK2, MPHOSPH8, TIAM2, KCNJ3, CCT8, MED31, DOK5, UNC5D, DNM1, SCRN2, TIAM1, CPNE4, FAM3C, TMEM14A, ARL6, SANBR, RASAL2, TUBB2A, CHRM2, LUZP1, PUM3, ALS2, MYH10, RTN1, MEAF6, SPIDR, ADAR, LRFN5, GUK1, FSTL5, ACTL6B, SNX10, CDKN2D, IFT56, SPOCK2, CNTN4, SKP1, ACTR2, HSP90AB1, CISD1, ATP6V0D1, CCT5, SCAMP5, GSG1L, ANAPC13, JPH4, RIT2, LRRC3B, DCLK1, LDB2, DIAPH1, DMXL2, PURA, ZC3H15, SRPK1, NAALAD2, PDGFD, CCNC, SCMH1, GMDS, AASDHPPT, GRIK1, IGF1, ERLEC1, SYT1, STXBP5L, NAV2, PTCHD4, CPLX1, MARK1, VSNL1, ARHGAP32, UQCRC2, NTNG1, KLHL7, NDUFB5, SYT4, PPIA, PKM, ZFYVE28, CADM3, MORF4L1, CX3CL1, GARNL3, LRFN2, NDST4, PBX1, RUSC1, PCLO, RAPGEFL1, RAB11A, IGFBP6, CHCHD2, ATP6V1E1, SHISA9, FBXO22, CBLB, TRERF1, TDG, NDUFV2, CACNB4, MAP1LC3A, SEC23A, RAPGEF4, KRAS, CSRP2, PDE10A, KCNAB1, KCNH1, LRRC49, HARS1, RELN, RIC3, ZNF804A, TRIO, FLOT1, ABAT, GALNTL6, EPHA3, SAMD3, LAMB1, SST, MPHOSPH6, PTPRO, NCKAP1, BMPER, TRHDE, SOD1, FTO, MLLT11, DENND5B, ANKRD6, FMN2, HERC1, NOP56, NDUFA8, SYT13, B3GAT3, CNTN6, SEC62, KIF21A, COX6B1, TNRC6A, KCNIP4, EPHA7, GIPC2, ARHGEF11, NDUFB4, PRMT8, COX7A2L, CLVS1, UQCRFS1, MRPS25, BRINP1, SAT2, VWC2L, NDUFAF7, BBS7, FAIM2, FBXO2, R3HDM1, REEP5, SYN3, TMEM67, ROBO1, B4GALNT1, CAP2, DOCK3, RPL8, DLK1, EGFL7, EXTL2, GABRG2, GNAL, TOX, PCMT1, HDAC9, CADPS, LMO3, PEF1, SARAF, ABLIM2, SLC25A22, PLD3, STMN2, PHTF1, RGS7BP, ABHD18, NRG2, CERS6, TAF7, CNTN5, SCN9A, SERGEF, CLIP3, ANK2, GABRA2, ATP2B1, HK1, TM2D3, TMEM178B, SLC25A12, CAPS2, INTS8, HACD3, MAP9, NISCH, NTRK3, TMCC1, ENSA, TMA7, FNDC3A, ANK1, YWHAB, KIF26B, PTPRG, FYRD1, UQCRC1, RAP1GAP2, DLGAP2, PDS5B, FBXO16, CSMD3, NKIRAS1, CAMK2G, CALM1, CAMLG, CCNT2, MED29, GNAS, RBMS3, NIPAL2, MX1, PLXNA4, CACNA2D2, RIMS3, DYNC1I1, DYNC2I1, CMIP, PDE4D, STAU2, UNC79, TRAPPC6B, NDUFA6, KCNH5, ACOT7, SEPTIN11, ADGRL3, MGST3, ZFYVE9, ASNS, CDH10, GAD2, PLCB1, CRBN, NAPB, MCTP1, GALNT13, HSPA5, GGA2, RAB37, NDRG3, MAP3K13, SDC2, ULK3, SULT1A1, PRR16, IDI1, KCNT2, VPS29, ARHGAP20, CYB561, DNM1L, CHD6, MAGI3, CYRIA, SYBU, CDH8, ATP6V1G1, DNAH14, BAIAP3, SMARCC2, MRPL15, SRPK2, JAKMIP2, GOLGA8B, ACTN1, NDRG4, VAT1L, TBC1D19, TMEM38A, SLC38A1, CLSTN2, CYCS, KLHDC3, TSC22D1, LIN7A, SPEF2, TCF25, PUS7L, RAN, GABRB2, SCAMP1, CHN1, THSD7A, UBR3, ATP6V1F, NDUFAB1, DNAJB6, LRTM1, NUCB2, CCDC186, SCG5, NEFH, DGKB, RAB6B, CISD2, GNG3, DNAJC19, PTPRN2, ACAT1, STXBP5, CCDC85B, CALB2, GUCY1A2, SLC6A17, CNTNAP2, NOS1, MAP2, CORO6, MAPT, SRP9, HOOK2, ATCAY, CALM3, RSPH3, AP2S1, CFAP96, TSPAN3, C9orf72, TUBA4A, ARID4A, CCDC93, SV2A, NDUFS8, NUP93, CADPS2, TOMM20, ARHGAP44, ST8SIA6, PLCH1, NELFA, CACNA1C, GRIA2, DDAH1, DYNLT5, MAPK10, SUMO3, ABCA5, ENTPD3, PLEKHA6, INPP4B, ZNF385D, PPP4R4, RAB3C, GAP43, DSCAM, YTHDC2, DNAJC18, HIVEP2, NEGR1, ZMAT4, SDHA, FAR2, ATP1B1, SMAP1, TIMM13, NCEH1, EBF2, DDX50, TOX2, ASAH1, TBC1D4, PLCL2, SYT14, GPR162, PTGR1, CFAP221, CADM2, FKBP4, IQSEC1, ASPH, HAGH, GABARAPL1, MYT1L, CLEC2L, CHSY3, THSD7B, SLC12A5, REEP1, CCDC6, NTS, ST8SIA3, OCIAD1, CCT6A, ANKRD26, JKAMP, HSPA9, DDX25, CLSTN1, ARFGEF1, CELF2, SULT4A1, MAP1B, MAP3K9, VEZT, GPRIN3, ASTN2, SDK1, CCT2, PRKG1, RBFOX3, UBLCP1, ANKRD7, SYNPR, COX4I1, PHYHIP, BCL11A, BDNF, RPH3A, HEXB, CDH9, MTCH1, ATP6V0A1, CKB, MPC2, PLPPR4, GRIN3A, CACNG2, OSBPL6, PJA2, GPC6, PRICKLE1, HPCAL1, NDUFAF4, GABRB3, SLC38A6, TRIM9, TMOD2, TNIK, LRRC4C, SGPP2, AP2A2, VWA8, FRMD4A, SCRN1, EIF1B, IGSF10, LHFPL4, SLC32A1, SSTR2, NCALD, TTBK2, JMJD1C, KMT2A, USP33, GSTA4, CNTN1, DSTN, SOS1, ESRRG, ERBB4, CHGB, SEZ6L2, SMYD3, GOT1, KCNMA1, CRLF1, BTBD10, ITM2B, TTC1, RB1CC1, PARK7, COPS4, SLIT1, DDA1, CCK, GABBR1, RNLS, KPNA2, ATP8A2, SCAPER, SERINC1, HDDC2, UBE3A, FAM13A, RCAN2, LDHA, ZNF483, GRIN1, CELF1, CDH2, ACTR6, TSPYL1, RBFOX2, MED12L, PTPRT, SLC35G2, TANC2, KSR2, PLCB4, PPT1, DLD, ARF1, CFAP36, SPHKAP, AMPH, ELAVL2, YWHAG, PRKAR1A, PAK1, GPLD1, ADCY8, CCDC24, CPEB3, HOMER1, CAMK2B, HPCA, NEK10, COX5B, GOLT1B, PPM1L, SHISA6, SYT3, NRXN1, ZMYND8, PDE8B, ZNF208, SERPINI1, TTC6, RUNX1T1, KHDRBS2, STAT4, PTPN20, ZFYVE27, TRAF3, PSMA7, NDUFS3, ATP6V1B2, CA11, RGS7, AP1S1, NRSN1, MDH1, ATP1A1, CYP46A1, YWHAE, CDO1, SRP14, ZEB1, H2AZ1, ATP1A3, PPP3CA, FZD3, PKIG, TMEM9, CCNI, RTN3, TMEM132B, XPR1, SETBP1, USP15, RNF150, KIAA0319, RAPH1, TLL1, WBP2, PNOC, SGCZ, ZNF248, RALYL, MNAT1, SLC24A3, CSTB, KPNB1, CACNB2, PI4KA, USP22, KCNQ2, GFRA1, BRINP3, NSFL1C, CNTNAP3B, ANXA7, TXN, GRM8, GET1, CSMD1, FCHSD2, TBPL1, OSBPL8, CPLX2, ASIC2, YWHAZ, PCDH15, FBXL17, C1orf21, ATP6V1A, NAPA, SAP18, CPE, ATP6V0E2, GRM5, LRRTM4, AUTS2, OAT, KCND3, B3GAT2, TRPM2, DPY19L2, SLC35F3, TRPM3, CDHR3, KLHL29, PTPN5, LRRN3, ABTB3, ZNG1E, RAB27B, CAMK1D, TENM4, CATSPER2, ADD2, PGM2L1, SH3BGRL3, ATP6V1D, EBF1, GLOD4, FKBP8, DLGAP1, CDH18, ZNF106, RERG, NEFM, KALRN, SLC26A11, GNG4, ENO1, TRIM37, RNGTT, PPP2R1A, ENTREP2, PSMA4, CNNM1, GHITM, SLC8A3, SYT7, ANKRD30B, TXNRD1, C9orf78, TBC1D9, TRPC4, EPB41L4B, CNR1, EID1, CRELD1, LRPAP1, SLC35F4, GPHN, LARP1B, IP6K2, TUBB4B, ELAVL4, AURKAIP1, LYST, DZIP1, RUNDC3B, FUT9, SEZ6, SAMD5, SPCS1, PLEKHA5, TMX4, PRNP, PPP1R2, DAP3, ORC5, SLIT3, FRMD3, TAGLN3, PINK1, PTPRM, SUSD1, DYNC1H1, PPIG, PDE3B, LAPTM4A, RFK, ST7, MDGA2, ODF2L, SYNE1, GRAMD1B, ANKRD30BL, COL25A1, DUSP26, PCBD1, HMGCLL1, APBA1, NAA38, PEBP1, BCL11B, CEP126, KLC2, MAGEF1, CDH6, CCSER1, YWHAH, MARCHF11, RIMS2, KCNQ5, UPP1, TTC3, NARS1, CSTF3, CALY, BLCAP, VWC2, CKMT1B, FBXL2, KCNIP1, SV2B, KIF3A, CENPT, ECHDC2, ZNF804B, DNAH6, LUZP2, ERP29, AARS1, SORCS3, CDH7, TARBP1, EPHA5, SCG2, PPFIA2, MYO9A, GRIA4, RAD23A, COPG2, RSRC2, VPS13A, JAK2, ISG15, MAP1LC3B, OAZ2, CA10, FBXL15, ATP2A2, ADARB2, FER, GDAP1, VDAC1, PDE4A, NR3C2, QPCT, PALS2, CACNA1A, ZNF91, SUSD4, DSTYK, ABL2, GGH, DPY30, GABRA1, BNIP3, SLC4A10, NOVA1, ACO2, NRN1, MAP2K5, KLHDC9, MYG1, PSAP, DSE, SNTG1, GPC5, TTC21B, MICU1, HCN1, PSD, ME3, ENPP5, BDH1, SCAI, SMARCA2, NMNAT2, UCHL1, NLGN1, HSD17B12, BBLN, SCPEP1, NME5, CCPG1, B4GALT6, DNAJB14, PARP8, EMC7, INA, SUCLA2, LPCAT4, ADARB1, RNMT, TRANK1, SLC39A10, PTPRN, EIF4E, DKK3, SET, ANAPC10, CFAP69, CNTN3, TNRC6B, RABGAP1L, ARHGAP18, FRAS1, GPALPP1, RPRD1A, RPL35A, CD200, LMBR1, PAX5, FGF12, PCYOX1, PRDX5, STXBP1, RIMS1, PCDH7, SCN2A, BASP1, DAPK1, CENPP, MBOAT7, NECAP1, CCDC92, CASKIN1, TERF2IP, TH, CRLF3, NELL1, FOCAD, NCOA1, DENND1B, HLCS, GRK4, NRCAM, GNG2, PIAS1, MGST2, TSPAN13, CMSS1, DIRAS3, HTR1E, SYNGR1, BCO2, FAM153A, DAB1, SRGAP3, ADAMTS19, PAIP2, CDK10, MMP16, ASXL3, RPL14, PFDN1, STK25, GLO1, CHPT1, VSTM2L, SYT2, ADGRL2, B3GALNT1, SNCG, UBE2B, FAXC, CCDC85A, FHOD3, ROCK2, GGT7, FKBP3, PACSIN1, LRP1B, SVOP, IL16, UNC13A, AKR1B1, ERC2, KCTD16, ANKRD36, GAPDH, PPP1R13B, ANKFN1, NYAP2, CNRIP1, GAS6, CSMD2, TRDMT1, CCDC181, UGP2, ATP1B3, OPCML, ARPC1A, DCTN3, PCSK2, GPATCH8, IMMP2L, TMEM196, COX6C, RIMBP2, RNF175, CELF4, NNT, TMEM232, LMX1A, NEIL1, PSMD12, B4GAT1, ACHE, AK1, NRIP3, SNAP25, KIAA0930, LDHB, RUNDC3A, RELL2, CRACD, GALNT14, KIF5A, SCUBE2, CLTC, UQCC1, HSPBP1, ISCA1, GABRB1, RARS1, PITHD1, KCNC1, GLS, GPX3, SYT16, ABI2, RAB28, COPS8, SLC35F1, RRAGA, ZNF540, ACAT2, PKD1, FLYWCH2, RAD9A, DPP10, IGLON5, CCDC184, KIAA0825, STRAP, COXFA4, UQCR10, COL21A1, SPAG16, SCN8A, ATP2B2, WDR17, UNC13C, NQO2, SARS1, SLITRK5, DYNLL2, SLC25A4, TASP1, ATXN10, LINGO2, SHC3, GRIK2, DDX24, OBSL1, SERINC3, NDUFA12, STAC, NSF, ADK, NRSN2, FAM184A, CDC25B, FBXW7, TMTC1, MRPL34, PDHX
